Paper: PMC5559603
Gene lists read by software from the paper's tables and supplementary files (Rummagene). Names were converted to human gene symbols, whatever the organism studied; row order is not kept.

Column: 41467_2017_366_MOESM2_ESM.xlsx-DE_of_IRG-Gene
Caption: a Step-wise experimental design to identify genetic effects on immune response in human monocytes. (**1**)  Supplementary Data 1
Genes (983): IRF7, OLFML2B, DCANP1, MAFB, IFNA8, F3, DENND2D, DUSP5, NHERF1, ZMAT3, NFE2L3, TRIM25, FAM217B, SLC25A28, DUSP6, SIGLEC9, CCL8, AIF1, USP18, IQGAP2, UROS, MED31, LIG1, TFRC, PIK3R2, LAMB3, YWHAH, ZNRF2, TNF, HEBP2, SLC33A2, DNMT1, TRANK1, GJB2, BTG3, IL1A, DCTPP1, MS4A7, RASSF7, DCLK3, MT2A, FMNL2, PNKD, RABGAP1L, PBX3, MAT2A, REXO2, CD38, SLC1A3, PSTPIP2, SAV1, MIS18BP1, TAP1, PGAM1, RIN2, PGA5, TMEM88, SAMHD1, CCND3, PACC1, SLC11A2, PLEK, MASTL, H1-0, FOSB, ANKRD12, PLAC8, DDX60, KAT8, SLC12A9, LST1, P2RY13, LRPAP1, HBEGF, NFKB2, B4GALT5, PIM1, TBXAS1, KCNJ2, UPB1, PECAM1, MSRB1, RHOU, MCUB, PAQR4, PNPO, MSRB2, JAML, RAB32, CCR2, STEAP4, CNPY3, FCGR2A, TRAF3IP2, HELZ2, FRAT2, OGFR, LY86, TNFSF18, CASP5, KCNK13, GADD45B, UBL4A, KDM6A, FES, CYP27A1, MARCHF1, TIFAB, CYP27B1, CCL23, ATP1B1, KANSL2, HAMP, BTBD2, TSPO, BLVRB, NUP188, CXCL11, SP140, PSMB8, IFNGR2, NAXE, NAB1, AKAP5, CCL20, ADORA2B, SMCO4, FFAR2, SAMSN1, CCL3L3, RRS1, COTL1, IL6, SLAMF7, BATF3, GATB, SP110, DESI1, AGRN, BLVRA, SELENOK, TBC1D9, PEX11B, OTUD4, XAF1, PHACTR4, KLK7, FADS1, PDXP, SF3A3, ADAR, TRIB2, DNAAF1, ECI2, SLAMF1, TKT, CAMK1, IRF1, DNAJB4, NINJ1, CHPT1, CXCL1, IL17RD, USP12, CPD, KCTD6, TDP1, ST3GAL6, PRKCH, TRIM56, ASCL2, GLCE, BRSK1, SERPINB8, FURIN, APOL2, IL27, DCUN1D3, TRIP10, ETS2, PFKFB4, SERPINE1, RGS18, AQP3, EGR2, NFKB1, MRPL34, BASP1, PFKFB3, IFNA5, MCEMP1, CASP1, LPAR6, SLC22A16, RELB, CLEC4A, G0S2, RAB40C, EID2B, EIF4E3, TNFRSF4, PSME2, LAMP3, PLCB2, MB21D2, ARHGEF3, CITED2, THEM6, CD69, HCAR3, HPS6, XPNPEP3, P3H2, GALK1, STAT4, CYB5R1, CLDN23, ZBTB42, KLF4, STAT2, RILPL2, HHEX, LYL1, PRAM1, IFI44, KANK1, TRIB1, SLC44A1, KBTBD8, PDGFRL, IFNA7, IFIT2, TSEN34, NR4A2, TCF4, NRGN, SH3PXD2B, THAP11, EIF4G2, EPSTI1, SLC6A12, ABHD10, SPRYD3, RABEPK, MRPL17, THBS1, IDH2, CYSLTR1, PIM2, CCL3, SLC41A2, PCNX1, SPINT2, MSANTD3, TOMM34, CCL3L1, STING1, BATF2, SLC39A8, SUSD6, MCOLN2, RFTN1, SCIMP, HLA-DMA, IFNA13, TGFA, PLA1A, TNFRSF18, TRIL, GADD45G, MOV10, OPTN, ZFP36L2, FGL2, HIVEP1, FLI1, IDH1, RIPK2, PARVG, MS4A6A, LONRF1, SLC2A6, GPD1L, DNAJB9, IFI35, TNFAIP2, EREG, SASH3, ADA, ARHGAP15, DNAJB5, OSTF1, ZNF697, GSTK1, FGD3, MINDY3, GPR84, IFNA2, ECHS1, TBC1D14, RGS19, ICAM1, CYB5D1, NEURL3, PPP1CC, AGO2, PPBP, SAT1, MAFF, ARID5B, NFKBID, CH25H, WAS, SNX10, RPP21, HLA-DMB, GCNT1, RHEBL1, PHLDB1, HADH, CFB, STAT5A, TIMP4, RCN2, EXT1, JAZF1, HSPH1, NFE2L2, PITX1, DNAJA1, CSRNP1, CMPK2, RGS1, ADRB2, TNFRSF21, IER5, DUSP23, APBB1IP, CRTAP, CEP135, IFNA14, MAPK3, TOR1B, NEMP1, TMEM243, BIRC3, CCL1, CCL5, BST1, REL, PYGL, UBA7, CYP1B1, RCAN1, PIK3AP1, ARL8B, GPR35, CEBPA, BTG2, MXD4, SLFN11, TNIP3, DUSP2, RAB11FIP1, TNFSF13B, IL12A, ADNP2, NT5C3A, GCH1, RGS2, ZFP36L1, NMI, BTG1, H2AC19, SAMD4A, ZNF467, GBP3, CD48, IL1R2, MICALL1, IFNA16, IFNW1, CD37, FAM111A, IFIH1, TRAF1, IFNA1, BCL2A1, IFNGR1, NECAP1, IFNA21, EEF2K, SLC71A1, CD55, HESX1, CXorf38, OTULINL, CYP4B1, OSM, STAT1, ASAP2, CCDC86, IER3, IFNE, CXCL10, FJX1, JAK2, CFLAR, RPS6KA4, MXD1, AFMID, TBL1X, HERC5, GPR137B, KDM6B, SHROOM4, CHLSN, COLEC12, STAP1, HES4, IL12B, PI4K2B, NFIL3, SCARB2, TNIP2, IL7R, CALM2, SCG5, SPINK1, SAMD9L, PLOD1, CHST7, NABP1, SOWAHC, CIITA, IFITM1, PYCARD, WDFY1, RBCK1, MAP3K4, NAA38, DCAF12, CYBC1, SLC37A2, FSCN1, MCEE, IFI44L, DTX3L, TMEM160, CHAMP1, RNF130, ATP13A3, CRACDL, SAMD9, DEGS1, TNFAIP3, MTF1, PAK1, PPP1R15A, ID3, HEG1, IRF8, MYADM, CALHM6, PLXDC2, MLLT6, IFNA10, MYO18A, ITGB8, MED20, ARL5B, HSD17B11, SOD2, EBI3, THBD, RTCB, HSPA1A, VSIR, GBP5, SOCS3, CD80, GSDME, RIT1, EIF1, SLC7A11, SIAH2, LRRC25, ZC3H12C, DAGLB, EPM2AIP1, STX8, OSGEP, IFIT5, TGFBI, DBNDD2, CXCL6, LCP2, GRAMD1A, PLEKHF2, ZBP1, NAGA, ACP7, PDHB, RPS4Y1, EEIG2, SLC31A2, ISG20, CXXC5, ZYG11B, GNB4, FOXC1, TRAFD1, S100A12, ACSL1, TMEM109, TNFSF10, MFNG, STX6, TMEM140, RANBP3L, NDUFS8, GPR183, VCAN, TLR2, BAG3, PARM1, ZNF689, MRPS26, HVCN1, LYSMD2, SNAPC2, UAP1, DUSP3, ADGRE1, CATSPER2, C3AR1, COMMD6, IRF2BPL, EPOP, IGFLR1, VAMP5, DEFB1, SPHK1, CKAP4, MAP3K1, SDC4, SLC16A10, KLHDC3, PARP9, CD300C, MTHFS, GASK1B, ICAM2, MARCKSL1, IL19, ZC3HAV1, TMEM71, LMO2, PSMB9, GNA13, PNRC1, RCN1, TST, MRC1, GADD45A, ANKRD22, RNF144B, DDIAS, PMAIP1, SQOR, GMPR, TLNRD1, FLOT2, SPRY2, ADM, ARHGEF6, ABHD8, ENC1, MMP7, WARS1, SLC46A3, RHNO1, ARID1A, SSU72, PTPN1, PRCP, MFSD2A, DRAM1, IRF9, IRAG2, JAG1, ALCAM, TICAM1, GAPT, GSDMD, PLAAT4, STX11, TLR1, MRPL58, STARD8, MAP3K7CL, CBR1, MYOF, SMPDL3A, TNIP1, BCAT1, MARCKS, GFRA2, FPR2, RNF19A, LGALS9, ZC3H12A, ZFP36, TMEM123, NLRP3, NEK6, EPHB2, RRP12, RASGRP1, ACOX1, ACOD1, DCXR, ITGAV, LMO4, HSD17B4, ELL, ERH, STK3, P2RX4, TXNDC12, CCBE1, GBP2, RAP2A, GIMAP4, VAMP8, PID1, NCOA7, CXCR2, FAR1, ASPHD2, SLC43A2, CAMSAP2, SLC66A3, FOXN2, JUNB, PLEKHA4, RALB, PDSS1, RPP40, LAMTOR4, EMC4, IFI16, RIPK1, CYRIA, KCTD12, H2AC18, RASSF10, SPATS2L, SCD, GBP4, GAD1, EPAS1, GMFG, TNFRSF1A, ADPRS, LAIR2, IDO1, MAMLD1, TNFRSF10A, LRRFIP1, JADE2, C1QB, CLEC10A, BAZ1A, ZNF524, CCL4L1, TRIM26, MAN1B1, LY6E, EHD1, PTGS1, SEPHS2, NAAA, KBTBD11, LSM4, RAB7B, SLC49A4, PTX3, TRIM22, IFIT3, TLR5, ZNF622, ARL6IP6, EDEM1, MRPL12, DENND5A, DHRS9, ARMCX1, AVPI1, RNASE6, KCNN4, DNAJA4, IL10RA, MIF4GD, ADORA2A, OCEL1, ETFB, ITPR1, GP1BA, DPYSL3, TEX264, RIGI, SAC3D1, PDPN, CEBPB, ASGR1, GAB2, CLCF1, HNRNPA3, DDIT4, GNAQ, MNDA, GYPC, SNTB1, XXYLT1, FZD2, YRDC, TENT5A, ACTA2, IKBKE, IFNB1, SPP1, RHBDF2, TMEM268, HCAR2, DDX60L, IRAK2, TNFRSF1B, CD33, UCHL3, EDN1, NAA20, ANGPTL5, IMP3, ITM2B, TP53INP2, CCL7, LDLR, PHF23, PLA2G4A, BZW2, OCSTAMP, CHCHD4, SYT11, H2AC20, CD93, SRF, PARP12, IFNL3, MAP3K8, C22orf42, CLDN1, SMARCA2, CYTH1, IFNL2, GLRX5, MSC, IFI27, C1orf162, CST7, KLF2, FOS, FBP1, CD36, CXCL2, TMEM250, KCNH6, FNDC3B, TENT4A, ZBTB17, CXCL8, RRAS, EXOSC9, STK26, SNX30, PTGER4, SERPING1, ELL2, MTFMT, STX12, CCNY, SPATA2L, RPS6KC1, TPRG1L, PANK2, NEXN, RGL1, RSAD2, HPSE, TARP, H2BC12, CCL19, PAGR1, CCL22, KYNU, CXCL5, PPIF, SMIM3, VAV1, TBC1D15, PTGS2, RIPOR2, SLC35A1, ISG15, PLBD1, GBP1, ESYT1, CCR1, MOB3B, CIRSR, KLF13, CD274, SBNO2, LSM2, NOD2, MMP14, BST2, PCMT1, UBE2L6, SORT1, TRIM21, PELI1, APOBEC3A, TDRD7, TNS3, NFKBIA, DUSP1, GPBP1, TMEM14C, NRIP3, FXYD6, ARHGAP9, BCL3, F13A1, ARPC1B, OAS1, ABRAXAS1, WTAP, CDC42EP5, PARP14, RHOC, CXCL9, P2RX7, OASL, MTHFD2, BATF, NUDT18, SESTD1, EGR1, SPN, HENMT1, UGCG, DUSP19, CD83, PTGER2, ECH1, PURB, STAMBPL1, H4C3, REEP5, CKS2, HDDC2, CGAS, SLBP, MOB3A, MAPKAPK3, UBE2S, FAM32A, GPR162, ADAM19, HIF1A, CYB5R2, ATF5, IFNL1, OTUD1, SPRED1, DYNLT1, DNAJB1, EIF2AK2, LTA4H, SMS, IPO8, CUL1, CD300LF, COLGALT1, PARP10, CD1D, CENPB, TNFSF9, TMEM170B, NCKAP1L, SOCS1, IRF2BP2, LSM10, TNC, DHX58, PDK3, DOCK8, SHFL, F8A1, IL10, WBP4, CAT, APEX1, MGST2, PRADC1, RNF19B, TM6SF1, SLCO4A1, TUBB2A, HMOX1, NDUFB7, STAC, NDP, HAS1, MYO1G, FGD2, LAP3, MAPK6, CCM2L, TMT1A, SLC7A5, CFAP74, RGS16, B3GNT5, EXOSC5, NMD3, OAS2, CFD, CARD9, PNPLA6, TNFSF8, PLSCR1, ST3GAL5, TRIB3, CCNA1, POLE3, LYN, INSIG1, HBP1, SERPINB2, BHLHE41, CCR7, GEMIN6, NIF3L1, MCL1, GPR132, OAS3, IFIT1, IL13RA1, CRLS1, XTBD1, TMEM60, RUBCNL, SLCO2B1, ERAP2, NDUFS3, ACOT9, CORO1A, MT1X, SIGLEC1, SEMA4A, FNDC3A, RTP4, POGLUT3, IL18RAP, EEF1AKMT3, MT1A, HSH2D, MX2, DEF6, TMEM121B, EBNA1BP2

Column: 41467_2017_366_MOESM4_ESM.xlsx-Coloc-Gene
Caption: reQTL in the same locus. We used the coloc17 method on summary statistics of **3**  Supplementary Data 3
Genes (164): MRPS21, PRKCH, IER3, PEX6, TBC1D2B, RAB3IL1, APOL4, LPCAT2, CCDC170, PPP1R16B, WLS, CELA1, AFF3, PRAG1, CYB5R2, CSGALNACT1, APOL2, HDGFL3, SPSB1, DEFB1, MASTL, MOB3C, IL36G, NT5C3B, FLOT1, FAM47E-STBD1, RAC1, ATP5IF1, KIAA0040, UAP1L1, RGS2, LDHC, HAS3, STIMATE, PCGF2, SLC25A13, IL36RN, LTA, ZC2HC1A, RPL13, DSTYK, ZMYND15, CLEC2B, CPED1, PAX8, CFAP410, TREML4, RNF213, EIF2AK1, DDO, MCM7, XRN2, CD55, KNSTRN, NIPAL4, EXOSC9, TYW1B, DCLK3, NARF, IRF5, SIRPD, SIGLEC12, H3C7, DEMA1, CDC42EP1, HBP1, TTC39B, PEAK3, QRSL1, CPSF1, ACAD8, GNB1L, MCMBP, KCNQ1, PTGFRN, OAS1, MIX23, ARHGEF19, LPAR1, UFSP2, RMI2, SLC35F3, CHN2, GPR161, TMTC1, TMEM229B, TMEM163, ARL5B, TSKU, INPP5E, GP1BA, FAM216A, PTGER4, SELENOO, SPSB2, SAPCD2, FZD4, RCHY1, NDUFAF6, SLC35F2, TNNT1, MRPS6, TTC32, CCL15, KLF4, ZFP30, SHROOM3, NFIL3, CLN6, MUL1, RPL22L1, POLR3H, ARL14EP, IL18R1, KCNMA1, TMCC2, CXCR1, JUP, PRUNE2, METTL21A, ERAP2, YPEL4, BAMBI, CLHC1, SP110, CYP3A5, ZNF626, TRIM4, C2CD4B, PNPLA1, APOBEC3F, CASP7, RAB23, PRPF19, TMEM45B, CCDC134, TP53INP1, USP12, FAM53A, DMAP1, SLFN5, PDGFB, TRABD, PSMB9, GCAT, RAB38, MAP2K3, FAIM2, ITGB3BP, PELI3, MRPL21, RMND1, RHBDL3, A4GALT, CTSG, HMGN2, CDKN2AIP, ANGPTL6, MS4A7, SIRPB1, CEP192, MS4A14, EXOSC6, TMEM9

Column: 41467_2017_366_MOESM4_ESM.xlsx-Coloc_using_mean_expression-Gene
Caption: reQTL in the same locus. We used the coloc17 method on summary statistics of **3**  Supplementary Data 3
Genes (140): RCHY1, DEMA1, TNNT1, H3C7, RPL22L1, PNPLA1, PRPF19, SIGLEC12, ZFP30, APOL4, MAP2K3, LDHC, MRPL21, CLN6, DMAP1, MRPS6, JUP, EXOSC6, TSKU, MIX23, RAB38, AFF3, SAPCD2, SLFN5, RPL13, TMTC1, RMI2, MCMBP, CLEC2B, CELA1, FZD4, WLS, CCDC134, MS4A14, CDC42EP1, MUL1, ARHGEF19, GNB1L, TMEM9, DCLK3, LPCAT2, RAB3IL1, KCNQ1, STIMATE, CPED1, CXCR1, TYW1B, TREML4, DDO, ARL14EP, RHBDL3, BAMBI, NIPAL4, SPSB2, MRPS21, GP1BA, SIRPB1, RMND1, ARL5B, KIAA0040, SLC25A13, CDKN2AIP, APOL2, TTC32, METTL21A, CASP7, CSGALNACT1, IL18R1, ZC2HC1A, FAM53A, ATP5IF1, PPP1R16B, KLF6, DEFB1, CD55, RAB23, CFAP410, YPEL4, C17orf107, GCAT, QRSL1, ZNF626, POLR3H, PEX6, NFIL3, EXOSC9, SP110, XRN2, HDGFL3, CTSG, CHN2, ERAP2, TMEM163, FAM47E-STBD1, RNF213, LTA, PCGF2, MOB3C, IRF5, UAP1L1, FAIM2, CYB5R2, TMEM229B, PSMB9, PEAK3, KCNMA1, NARF, TTC39B, CLHC1, CCL15, NT5C3B, FAM216A, DSTYK, PTGER4, XAF1, PRUNE2, OAS1, KLF4, ACAD8, EIF2AK1, SLC35F2, INPP5E, ANGPTL6, TRIM4, CCDC170, SHROOM3, NDUFAF6, IER3, APOBEC3F, PDGFB, SLC25A37, HMGN2, ULBP2, KNSTRN, SIRPD, ITGB3BP, GPR161, TMCC2, PAX8, MASTL

Column: 41467_2017_366_MOESM5_ESM.xlsx-reQTL_GWAS_LD-gene
Caption: and our reQTL data. This analysis provided four loci with strong evidence (PP3 + PP**4**)  Supplementary Data 4
Genes (29): TSEN2, DEFB1, KNSTRN, CYP3A5, PAX8, NIPAL4, TMEM45B, PEX6, ERAP2, SP110, RAB38, RMI2, TTC39B, CXCR1, SHROOM3, YPEL4, PDGFB, IL18R1, FAM216A, PIP4K2A, CASP7, LPCAT2, B3GNT8, ACOT4, CYB5R2, FAM53A, APOL2, PTGER4, TMEM163

Column: 41467_2017_366_MOESM5_ESM.xlsx-reQTL_GWAS_LD-GWAS_reported_gene
Caption: and our reQTL data. This analysis provided four loci with strong evidence (PP3 + PP**4**)  Supplementary Data 4
Genes (22): TTC39B, KNSTRN, PIP4K2A, TAB1, SHROOM3, BCKDHA, TSEN2, SP110, IL33R, ATP2A2, CASP7, ACOT4, TMEM45B, OVCH2, RAB38, GNMT, PLEKHS1, TCTN1, DMAC2, ADAM19, PAX8, CYP3A5

Column: 41467_2017_366_MOESM3_ESM.xlsx-Sheet1-gene
Caption: (FDR) of 5%. We identified 717–1653 genes with an eQTL in each condition (Fig. **2**)  Supplementary Data 2
Genes (2350): FEZ2, DOCK10, ACADM, PRKAB1, HOMER3, AFDN, TMEM140, HRAS, ZNF79, SUCLG2, GATB, TPP2, MYEF2, ZNF668, HAGHL, MLLT10, SMPD2, MGLL, ASAP1, NFE2L3, TBCA, NAALAD2, INKA2, GSTM4, ATP5IF1, POLR2J2, VPS28, RASA4, ZFP90, RPL8, PLAU, MICU2, ZNF480, SLC10A7, CRADD, SLC31A2, HIRIP3, SNAP29, PAX8, PLEKHF2, ERGIC2, ABTB3, CCDC88B, CYB5R2, INTS4, TAF7, POLR3H, KCNA3, AIMP1, NIPA1, HES6, FZD4, SUSD1, CLEC4D, TRIM66, CLEC7A, ASRGL1, WASHC2C, ZRANB1, TM9SF1, MR1, HIGD2A, RPL13, MTHFSD, ACSL3, MKRN2, FARSA, NAGPA, PSD3, CTSO, EPAS1, PRPSAP2, AHR, LINS1, GGACT, SPATA20, IFFO2, LRRK2, UVSSA, DSP, EAF2, BRSK1, SLC46A2, ADAT1, DDX55, SIRPB1, ATP2B4, STT3A, SPI1, TRIM32, TES, PRAG1, NARF, CCR3, SEL1L3, HAS3, MED23, SEPTIN10, LEPROT, B3GALT6, FIBP, NCMAP, TMX4, UAP1L1, RRBP1, GCNT2, SPRED2, AAK1, PRICKLE1, KRT86, ELL, COBLL1, PDE6D, GJA3, HNRNPF, WRNIP1, RRP7A, MRPS22, WDR48, ST6GALNAC2, CABLES2, SYS1, IVNS1ABP, SGTB, NAAA, ITPR3, ABHD2, IL36RN, CWC15, ADAMTSL4, AP3M2, ZNF175, C3AR1, SCN9A, GOSR2, SRGN, FEM1A, TACC3, LRRC8D, ACTR8, CDK12, PARP4, ZNF362, SLC5A6, RAD23B, GADD45GIP1, S100P, QSOX2, ANKRD36, GFM1, ALDH3B1, ADISSP, APOBEC3F, UBA52, ACER3, TTYH3, UBASH3B, TMEM163, PPP6R2, TMEM65, TOMM7, ABAT, ADCY3, AASDH, CD200R1, ST3GAL5, LRRC3, ADAD2, VHL, MRPS9, CTNS, GTF3C2, PDSS1, RRP12, LIG3, BSG, GTF3C6, GUF1, CNTLN, DIPK1A, ZNF502, MRPS10, NPIPB15, PJA2, PGP, TSC22D2, CNDP2, SAPCD2, MGST2, PCMTD2, DHRS12, GSDME, PITRM1, CCSER2, UBAP1, TUBB2A, VGLL4, TRIM4, CD151, COPS6, C1orf53, TYW2, KRIT1, ZNF593, ST3GAL6, SIGLEC12, FAM20C, MEGF9, IVD, FNTB, RAPGEF1, MRPS15, FZD7, GTSF1, KDM2B, DCTN5, QDPR, KCNK13, MRPS21, SMIM19, PPIE, PIK3C2A, ZMYND12, FCN1, LSM7, GTF2I, PSMA7, PGM1, LIPA, LAPTM5, SDHA, SUGP1, OSTF1, LYRM1, NCF1, TMEM50A, TRAT1, C1QB, DHX34, AACS, SLC30A1, UBN1, PRKCH, SNRNP27, FAIM, SLC25A26, ERCC6L2, POC1B, PSTPIP1, SOS1, IER3, DIP2A, MRPL51, SRP54, GRAMD1A, SLC30A7, POLR2E, H3C7, VPS26C, CYFIP1, ENPP4, FAM135B, RUNX3, RAE1, AVL9, SPATS2, UST, ADH5, HYCC2, MYO15B, KNCN, NDUFAF8, CFAP161, SLC25A13, TYMP, SULT1A1, RSRC1, PROCR, CAP1, TACSTD2, STAP1, NDUFAF1, LPCAT2, ZNF268, NOL12, PEAK3, BCR, NVL, TATDN2, COL1A2, ABITRAM, PYROXD1, OPTN, SLC11A1, MAU2, NANOS1, DSTN, CWF19L2, PPP1CB, GSTM3, SLC25A20, HMGN1, PACC1, PTK2B, SPP1, HEMK1, ABRACL, ARHGAP21, DTX2, HK2, ZDHHC5, OAS1, STAT6, AK4, BRK1, PCK2, CTDP1, LRIG1, AKR7A3, C17orf107, FKBP1A, IRF5, OSBPL5, RPAP1, SAP30L, ABCC5, ZNF124, NAGK, CBR1, MIF, RPL29, GZMB, NLN, MSRA, FBRSL1, SELENOO, TRMT10B, B3GLCT, CRELD2, CD2AP, DPP7, RNF167, RARS1, U2AF1L4, RIOK1, SPG7, PSMD2, NCAPD2, TOMM34, MANEA, CAMKK2, C10orf88, RGS2, RPL13A, AFAP1, RPL37A, CDA, APOC1, MB21D2, GLRX, PARK7, TBC1D2, KNSTRN, UFM1, TOMM70, MYOF, FAM47E-STBD1, BMS1, HPS1, KLHL9, WDR4, HAPSTR1, ZMYND15, PCMT1, MGST3, TRAK1, PEX14, NBN, SLC25A12, PHYH, EBPL, NUP160, SLC31A1, ATP5MC1, FAM216A, VPS50, RPH3AL, AKR1C4, MICAL2, BUD23, ZWILCH, SNRPF, NLRC4, DDX18, SCFD1, DUS3L, S100PBP, EIF3E, GBA2, RNASET2, XRN2, HSPBAP1, DR1, EIF4E3, PAXBP1, PMFBP1, ARHGAP15, PPT1, CRAT, DHRS4, ZNF181, HBP1, DOCK7, HAUS8, HEATR6, CARD9, PIGB, TM4SF19, BCAT1, TECPR1, RCAN3, HSD17B4, RHBDL3, FBXO28, DYSF, CYB5A, SSR3, ERO1A, PTGER4, VAMP1, CTSC, VWA5A, ARHGAP12, OPRL1, IGFBP7, ZNF568, PPP1R14A, PPP2R2B, CPED1, TMEM109, SLC29A1, HHLA2, KCNA6, CWF19L1, RABEPK, TMEM9, PDCL3, AMACR, GOLM2, HECW2, FIZ1, PDCD2, TOR3A, NOA1, CCR2, LMCD1, IL17RC, HEATR5A, RCC1L, XKR6, SELENOT, LIMA1, CCAR2, VAMP8, NSMAF, ROBO3, CDC25B, FCGR3B, SERTAD3, ISCU, P2RY2, LPAR1, PLXNA1, FOXK2, OAS2, BAG6, ZFP30, TP53I3, MAN1A2, IGFLR1, DET1, MGME1, KLB, SIGLEC10, ATP23, TPCN2, TMEM14C, PALM, USF1, CLDN15, TDRD9, EPOP, SCAMP1, TRMT61B, PRMT6, EIF3G, RTN1, NFKBIE, GIMAP4, ADAM17, MARK3, MRTFA, PAK4, RPL7L1, PDGFB, NRGN, DNAJC8, TSHZ1, CYP2R1, HERPUD2, AMFR, TRIM5, ASCC1, APOL2, SERINC2, CTBP2, CD300C, MED8, NAP1L5, THUMPD3, RABEP1, ARHGDIB, PFKL, RMDN1, MRPS31, PPA2, CERS5, CPNE1, BNIP3, DECR2, EHD4, MRM2, HOMER2, CDC34, C11orf65, DUSP18, TADA2A, FKBP4, TIPRL, PFKP, SEMA4D, ZNF525, SLC36A4, GNB1L, DNAJC25, CYFIP2, FCGRT, NUFIP2, TAF1C, VMA12, CFAP91, SPOUT1, RGS10, PPFIA1, FAM107B, APOE, METTL27, ACCS, RPRD2, WDR55, ZNF302, SHKBP1, PITPNA, FCGR2B, ACTA2, NARS2, GTF2E1, TENT4A, CDK2AP1, GNA11, FTO, MS4A14, EXOC3, TRDMT1, LCN12, PSMD12, UBE2L3, TMEM216, CTNNBIP1, MOB4, GCAT, MAPK1, DHX32, LAPTM4A, MRPS7, GAPDH, RMND1, CARMIL3, ADCK2, POGLUT3, MPRIP, ACP5, CLEC9A, UBB, FUT8, ZBTB25, TMCC1, TXNDC5, SNRPB2, ARV1, DRAM2, DALRD3, NDUFA3, GNPDA1, ASB6, CAMK1D, FBXO31, TLCD4, FASTKD3, MS4A7, CBS, MRPL30, LRPAP1, RMP64, TSFM, FASTKD1, EIF4B, PIP4K2A, SDHC, ZNF469, C19orf47, MORF4L1, TMEM121B, CD207, TEX264, SRR, LMNB2, IQCN, MIX23, SLC35F3, RBM39, SASH1, ERICH1, AP1M1, ZCRB1, AP3B1, CUX1, TRMO, TNFSF18, PRMT2, RAB3A, DNAJC10, EPS15, REX1BD, TMEM91, TRIM68, GRAMD4, HMGN2, MACROH2A1, IRAG2, DNASE2, NAA38, ATP6V1D, PAAF1, RUNX1, ZNF626, TRAPPC2L, TMEM170B, OLFM1, DDO, TXNRD2, KAT2B, BEND4, SLC49A4, WDR6, DYNLT1, WRN, DSTYK, HADHA, RAB24, LXN, SRXN1, CCDC6, CEP44, SRD5A3, GORAB, TFB1M, SETDB1, BRD7, SMG9, PAIP1, TMED5, SH3PXD2B, IFI27L2, NADK, ARSA, ERAP1, INAFM1, PAK1, CCL17, GBP3, DCLK3, ABHD6, SPTBN5, SRI, RYBP, AFG2B, ATP8B4, VIPR1, LAMP1, EZH2, WBP2, CES1, NAPRT, PPP1R16B, SUMF1, CX3CR1, GSAP, ARRDC5, COMMD2, SNX19, TNPO3, TMEM154, ARPC5, SLC12A2, RPS20, WARS1, SLC43A2, POMC, ELP5, TIFAB, LSM14A, ANKRA2, NRBF2, AGPAT2, L2HGDH, SNX16, P2RY12, TARP, ZNF467, DMAC2L, VEZT, MASTL, TYW1B, CEP135, CDC7, IFI30, KIAA0040, P2RX4, PPIL3, TRAF3IP3, MOB3C, DELE1, PDHX, SRPK2, BIN1, SLC39A4, MON1B, MAN2C1, DRC8, DNTTIP1, PNPT1, SHTN1, ZNF211, TAPBPL, DCLRE1B, NEU4, BATF3, PHTF2, HPS3, ZNF266, BLVRB, EAPP, GATC, S100A13, POGLUT1, ANK3, METRNL, WASHC3, PDGFC, SIGIRR, ADHFE1, ANKRD10, CHN2, WDR18, ABHD11, DCAF12, GFOD1, SLC2A9, VASH1, VASP, ERP27, VKORC1, CYB5D2, FAM120B, NGLY1, CEACAM3, MAP3K4, CH25H, ATXN1, KHNYN, MARF1, SRSF6, ATP13A1, CHRNB3, PRRC1, ATP6V0D1, TMEM209, RFWD3, IMMP2L, IFT57, SARS2, AP2S1, CLEC12A, GLIS3, TP53INP1, CRISPLD2, LIN52, NUDT2, PTGFRN, LITAF, PXK, XBP1, RPP38, PAK2, OSCAR, REC8, AGTRAP, UBE2I, DENND2D, POLDIP2, GSKIP, SLC37A1, GRHPR, HSDL1, UGGT1, ENTPD4, LCOR, IMPA1, ACOT13, TAGLN, EIF4E2, ITIH4, KRT79, MRPL43, PNPO, CISD1, CENPU, TFPI, SON, COX15, GNG7, DRAM1, RNF34, EXOC2, HFE, CEP192, TMEM237, BAMBI, NAE1, FAAP20, PLIN2, PGM2L1, DYM, NRP1, CLEC4A, LAMB2, AP1S1, PRELID3B, N4BP2, EIF3F, LRPPRC, ICE2, CMSS1, SIGLEC5, RIC8A, OXER1, CPOX, EXOSC3, SLC38A10, CXCR1, CPEB4, PKIB, P4HTM, POLR1D, ARFIP1, SMARCC2, ADPRM, CHMP2B, IPO7, OXR1, PRMT2IP, TRAF1, PRPF38A, LAIR2, RPL17, CTSB, C8orf33, USP4, CKM, UPK3B, B4GALT7, HSPA4, ADORA1, CLN6, SPRY2, YPEL4, STK3, ADA2, MSL1, CNOT1, ECHDC2, MAPK3, ATG10, TPRG1L, MCM7, UQCC1, RPA2, MMP24, NMRK1, MPV17L2, SPIRE1, AGA, ACOT4, NUP98, CASP7, COA1, TIFA, TRIM24, C12orf57, ROGDI, KCTD12, MRPS33, UBE3B, METTL18, CASZ1, SMAP1, MYO19, SMC4, PCYOX1L, CTC1, SPRYD4, ANXA3, ADAM15, BTN3A2, URGCP, PNN, SOCS5, ABHD12, LEPR, UBAP2L, TRIM13, TM2D3, POMGNT2, SAE1, MED16, TMEM60, DEMA1, NEMP2, PGAP6, GPN3, ADAP1, RAD51C, NPHP3, SKP1, PDGFA, MRS2, RRM1, FLNB, CAST, SURF1, SPHK1, SCP2, CD300A, ZNF514, ERCC1, SRRT, MADD, SETDB2, PLCL1, POM121C, DIP2B, ACOT1, ZNF605, RAP1B, C4orf33, ZNHIT3, ZNF205, CCDC32, DHFR, CCDC25, LILRB3, CDC42SE2, TPSAB1, TTYH2, BIRC3, KCNMA1, ST7L, LRRC58, TLE1, RIOK3, PPP2R3C, ARL15, VRK3, RPL12, NDUFA10, ZNF3, RPS6KA2, POMZP3, ZNF518B, THEM6, TSPAN9, RPL9, CHCHD3, CRACDL, TAMM41, LAMTOR3, SAR1B, PARP12, CHI3L2, PTER, TMEM79, PIGP, STARD10, REPIN1, MTHFR, BEST1, SPAG1, NPRL3, TARS1, TXN, ZNF559, UPF3A, ARHGAP23, SYCE3, HDGFL3, MED19, SLC6A6, TTC14, AKR7A2, IREB2, TM9SF3, HSD17B12, ENO1, PAG1, GSN, SQOR, SHPK, VCAN, DNPH1, RAB22A, TMX1, GPNMB, HPS5, EID1, MSH6, RGS16, ANAPC13, POLDIP3, CDK7, CYBC1, KCNMB4, RAB3IP, SLC22A5, MAPK9, SMG7, PRPSAP1, STEAP3, MFGE8, FAM76B, COG5, EMC8, NOL7, CSGALNACT1, BAK1, CYP3A5, CCNE2, SLC39A3, SIRT5, ZNF132, RAB2B, ABT1, PHF11, RBL2, NSUN6, NDUFS5, IAH1, SVBP, RAB21, SRGAP1, SMIM7, EIF2A, RAB38, TMTC4, RASGEF1B, DUSP14, ZYG11B, NQO2, ANKRD54, CORO2A, COA6, TUFM, SMARCB1, CDK5RAP3, TIGD5, PTPRA, BPNT2, YIPF5, NMRAL1, CCR5, SDC4, EXOSC6, KIF16B, DOP1A, ECHDC3, SYT3, PCNX4, HSD17B11, UCKL1, WFS1, FBXL18, HDDC2, WRAP73, KANK1, C9orf72, CDKN2AIP, ING2, KLF11, ERC1, NADSYN1, ASF1A, GTPBP4, FAN1, TKT, RABL3, TPGS1, FZR1, EIF2AK1, ZNF398, ERI3, PPP2R1B, SLF1, ANXA5, DPF2, WDR91, SETD9, PLCL2, THEMIS2, ASL, SCAND1, BAIAP2, FADS2, PDS5B, MLKL, MGAT4B, CSNK2A2, RBM18, ACOX3, SNRNP25, PAQR8, STAMBP, NDUFAF6, CYTIP, POLR2C, MANBA, PLGRKT, SNX5, TOR1A, NLRP2, NIPA2, NTPCR, LCLAT1, PNPLA1, RET, NSFL1C, TMED4, CLEC4E, SAR1A, FAM3B, A2M, CARD8, NTAQ1, PAOX, CEACAM21, GCDH, MEI1, DDX43, ATP6V1B1, CEP63, PROSER2, TREML4, CARD19, SPATA24, UBXN6, CNIH1, SNRPC, PAPSS2, LRRC63, ATXN3, MED20, B4GALT1, ATP5F1E, MCM6, GIMAP7, ATP1B1, YBEY, HACD3, NRIP1, EIF2B2, TSPAN31, MINK1, PDSS2, REEP3, XYLB, THOC1, ZNF682, RPL39, TOP1MT, UTS2, SAMD4A, MAG, TSKU, CLEC4G, GART, COL4A2, NDUFAF5, CD55, CITED2, PARM1, GASK1B, PGD, SUPT20H, TIMM22, CCZ1B, NUBP2, RNF216, CCNL2, OSGEP, PGGT1B, PANX2, TMEM116, ZNF277, COMT, KCNH8, GSPT1, TAFA3, BBS2, MAP3K12, ACYP1, FPR1, CD320, MAD1L1, SPATC1L, INVS, EEF1A1, ATP2A2, EVA1B, CASP9, CCM2, DDX60L, MRPL32, NISCH, NCKIPSD, CEP15, CCT7, TOB1, JUP, QRSL1, PPOX, CIB1, RBM47, UBR3, TSPAN32, MCOLN2, NUTF2, PRKAG2, APOL4, CC2D1B, TMEM45B, VENTX, HSF2, PNMA1, ALDH3A2, ZNF589, CMAS, C7orf25, WAC, TP53I13, TTC32, MAPKAPK5, UCP2, SLC67A1, TNNT1, CMTM3, PHLDA1, MSH2, INTS12, SRSF3, LYZ, ARSB, IQGAP1, RUFY3, IL36G, HSP90AB1, RNPEP, MARCO, BRD4, FAM177A1, CCT8, ZSCAN9, GLB1L, FCHO2, ABHD17C, DDX1, MYO1D, SFTPD, RRN3, GRK4, PTBP2, SYNE3, UPB1, NPEPL1, UBE3C, CD180, CAND1, PICK1, SKIC3, EMB, NUP88, MFN2, XAF1, PRKD2, MCCC1, STRADA, NUDT14, CCR1, MARCHF5, KCNQ1, MARCHF2, CACNA2D4, SEC22A, HSPD1, PDE1B, LIAT1, FOXJ2, CD59, ACOT11, WBP11, CALCOCO2, UBE2D4, ADGRA2, ZNF805, CYYR1, MTRR, HLA-C, DEFB1, ADARB1, NHSL3, COQ5, CALML4, LIAS, ACAD8, LRRC8C, TEFM, MZF1, HIBADH, CRLS1, MESP1, PALLD, OPA3, TRAK2, SLC9D1, DCUN1D5, ST3GAL1, FHIP2A, RPS29, CD36, IQCB1, SLC35F2, ZNF274, MCRIP2, COMMD10, RPS5, MUL1, PHKB, MRI1, TTC19, JMY, LY86, COG6, NXN, NDUFB4, RPS15A, H1-0, MMAB, WDSUB1, GPR180, CMTM7, BRWD1, SSR2, GOLT1B, CAVIN3, TRAPPC2, NUP43, CAMSAP1, CRY2, EXOSC1, VMO1, SMYD3, RNF181, PYGL, FRYL, CASP3, ABCB10, RSPH3, PGPEP1, TFPT, MERTK, HMBOX1, SETD4, PLXNB2, ZNF470, HEMK2, ZFAND2A, FIGLA, PTGS1, VNN1, TSTD1, PIAS2, CAPN15, GPN1, UBE2D1, MAP4K4, MRPL19, MRPL42, FCAR, ZBED11, SNX17, TLE3, MRPL52, ERMAP, MYOM2, SH2B1, SLC48A1, ARHGAP22, RRP8, DNAAF1, ZNF585A, RNF14, HIKESHI, ARL5B, TSPAN14, LAMP5, ZNF408, ARL14EP, RFC5, MRPL21, MRPS6, GNB4, NECAP1, B3GNT8, SELL, GPR88, KIAA1586, IL1RAP, TBC1D2B, TANC2, NMT2, SHMT1, ARL4A, IL36B, ST6GALNAC4, CMPK1, SCOC, CTNNB1, TLE4, ASNSD1, SRPRB, USP48, SERPINE2, TYW1, NDUFV3, FGL2, A4GALT, SRD5A1, TJP2, PTGR1, CHSY1, MTAP, RDH13, SLC44A2, TTC12, ANKLE2, IMPDH1, MAVS, LDHC, YEATS4, CIPC, RPL10, SLC71A2, TPRKB, NDUFA2, DDX11, CHMP1B, ZNF83, SCG3, TRMT61A, VPS11, PTDSS2, EP300, SPPL2A, PIGM, NUP50, LAPTM4B, CXCR2, RBM23, TMEM230, MFN1, METTL21A, LETMD1, MTLN, NME1, OTOF, DNAJB4, TRIP6, MAP2K3, NGDN, MXRA7, WLS, DEXI, LILRB2, ST14, LTA, MGMT, PCGF2, IL16, SMYD4, FOXRED1, DZIP1L, KYAT3, ADGRL1, ZNF197, C19orf12, DMAP1, LACTB, IL18R1, FAM89A, TMEM222, CCL14, MAD2L1BP, ZFP82, RPS16, ZNF16, TCFL5, ACSS2, MYH11, IL4R, ZUP1, ZNF322, F11R, PPA1, RSRP1, EXOSC9, ARHGEF1, MIF4GD, H6PD, COPG2, SRP14, SLC7A6, MTHFD2, CNRIP1, LLPH, THBS1, SLC25A37, HDHD3, RCHY1, NUCLEOLIN, MRPL35, C15orf61, DTWD2, LTBR, TIMCC, CMC2, WNK1, CUL5, SMIM8, NCOR1, NPIPB3, TOMM5, GDI2, HSDL2, EYA3, ERO1B, CALHM2, CEP19, PRR16, FTSJ3, RAC1, ADCK1, SLC25A11, SENP2, STAG1, PAPOLG, CISD2, NFATC2IP, TRABD, RBMS2, KMT5A, SGTA, DNAJC15, RPL7, NR2E1, AK2, TMEM185B, SH3PXD2A, CMTR2, SRBD1, OMA1, CTSG, STARD5, GPX7, OAT, NUCB2, NDRG1, VEZF1, CCDC170, ST7, PHTF1, COA7, MCUR1, MIB1, PPM1G, TEX30, OGFRL1, ITGB1BP1, DIS3L, INTS14, CYTL1, MEIS3, LHPP, APIP, PLEKHM1, LRWD1, SLC45A4, RUFY4, CEP85, TXNL1, CLEC3B, OSBPL2, EOGT, AMDHD1, C1orf56, ZNF586, LAT, ALX1, PTP4A1, SCAP, SLC7A8, ADCY4, HSD11B1, C1orf54, KIAA0232, TTC39C, NIPAL4, CCDC134, NME1-NME2, PPARG, TMEM132A, NOP10, SNAP23, STEAP4, PCCB, ANGPTL6, WIPI2, ZNF155, SYK, ULBP2, FBXL5, RGS1, INPP5E, TMEM64, CSTF2T, PPP1R17, ABL2, EIF2B3, LYPLAL1, ERMP1, PHOSPHO2, MAP2K5, CFLAR, PARVB, RNF169, GLIPR2, SSU72, ZNF613, MTPAP, SLC4A7, SELENOK, RNF10, DCPH1, FAM53A, CBX6, TTC38, STOML1, CGAS, FBXL20, ATF6, LILRA3, MYO18A, CBR4, UFSP1, ACAD9, GCSH, P4HA2, BMP1, MYO10, LYRM4, RREB1, PRPF19, RFC1, ZDHHC8, CHD1L, LRRC14, ATIC, LPXN, CFAP119, KCNJ2, KCNF1, ATP6V1E2, TLR1, SLX1A, FBH1, NDUFB1, AGTPBP1, TMEM245, DNLZ, STING1, ZMAT3, CARMIL1, TRAPPC12, UNC50, C5orf47, CFD, HMGN4, AXIN1, ABCA10, MSRB1, ERGIC3, RMI2, JAG1, NUCKS1, CNIH4, NRROS, TDG, SLAMF9, ITPR1, NFIL3, COL5A1, SHROOM3, NMD3, CLEC1A, RIGI, INTS1, ALG10B, ICA1, PITX1, MRPL54, VPS54, STAMBPL1, SSBP4, ESR1, ZNF493, MBNL1, UBE2M, FAM174C, RTN4IP1, BCL6, PAQR3, SMAD5, CSTA, TAF1B, TMEM255B, RHOC, VCL, ICOSLG, LGALS2, ARL17B, P2RX1, TMEM51, FHIP1B, EWSR1, FECH, PRKCB, ORC3, FAM111A, PREPL, EEF1E1, SULT1A2, KCTD10, PGM2, CEBPZ, CRBN, GNLY, ENO3, ANKDD1A, ALDH1B1, DHX36, BKGD, TTC39B, SVIL, CTSH, CTBS, KRI1, RAB29, ANKRD28, ETS1, AP3M1, TBC1D16, METTL9, RABGEF1, AKAP13, GLUL, MAP3K5, PCBP2, SNIP1, SCO1, LILRA2, DGCR8, GPATCH2L, GOLGB1, SRPK1, CXCL10, RPUSD4, LGALS12, SLC25A17, PCM1, LACC1, NOM1, PDCD5, IMMT, C2orf76, ARNT, TRIOBP, GP1BA, PHACTR4, HNRNPH1, CSE1L, MTFR1, RNASE2, MRPL48, CEP104, GPCPD1, CKAP2, SLC25A19, MAST3, GPR27, TDRD3, ITGB5, MGAT4A, DAAM1, HLA-DRB1, DDRGK1, DEPDC7, MCTP1, DGKQ, OGFOD3, UBQLN4, RAB3IL1, NT5C3B, SNRPN, APBB3, SLC36A1, CYB561D1, SYNGR1, HAGH, ADK, LIX1L, HAUS4, VPS37A, TIGAR, SLC4A1AP, RPSA, GAPT, EIF6, VKORC1L1, GNAI3, CEP128, FIRRM, KHDRBS3, C11orf58, RPS26, EXT2, SRSF5, POLR3K, ECSCR, GGTA1, CACUL1, GBA1, SOAT1, RFTN1, SRP72, ZNF503, LGALS3, SLC39A8, ALDH1A1, TSEN2, KLHDC4, CLHC1, METTL26, OPN3, CCT5, EGLN1, LILRA5, SLC29A3, HMGXB3, ARL16, NUSAP1, ZNF333, ARHGEF19, IMP3, COQ2, SLC15A3, RAB31, ST6GAL1, DHRS7, PRDX2, PSMA6, CSNK1E, PAPSS1, TBC1D7, LGALS9, ZNF791, SLC22A15, FCER1G, AHI1, RPL14, SMAP2, RNF213, ME2, MAL, FAIM2, SEC14L1, OSTM1, VSIR, CD200R1L, ADO, SNX30, SPCS3, CFAP410, PNKD, GSR, ERV3-1, TCP11L1, ANKRD22, CARD16, ING1, IRS2, GUCY1A1, SNRPB, PELI3, OCEL1, SLC41A3, RPS6, PLCB1, JADE2, BECN1, IFI27L1, CD209, TRMT112, TCTN3, ALG8, ZNF624, MRPL34, PCBD1, CDKAL1, RAB2A, PLPP6, D2HGDH, KIAA0930, TRAPPC9, CTNNBL1, TMEM128, DCAF7, TNIP2, BLTP3A, PPP1R21, KDELR2, CD300LB, SLC2A8, ZNF717, DHRS4L2, PHGDH, ADGRE2, ZNF320, FMO5, PRUNE2, SORD, SPAG7, PADI4, CASP4, ATP6V1E1, DCAF4, OTUD1, TPGS2, TNFRSF10A, NUB1, RYR1, PROSER1, AFF3, METTL3, ZC2HC1A, ADAMDEC1, CLEC2B, PYCR2, POLR2L, MEPCE, JMJD7-PLA2G4B, NDUFA12, NCOA1, DGCR2, NEBL, MCM3AP, KIF1B, ACYP2, FSD1L, TRAPPC4, MCMBP, AKIRIN1, AKAP7, MS4A4A, POLE3, PKNOX1, LLGL1, TMEM229B, MTMR10, MAP3K7CL, TRIM37, LGALS8, COPA, DDHD2, C1orf198, TRADD, SRSF10, POLR1E, TSPYL5, P2RY11, ZNF419, CPSF1, IFT38, CCL4L1, SERPINA9, ANXA2R, CYP4F11, ACOT2, ZNF550, CRIPT, TSC22D1, MKKS, DPY19L1, TRNT1, DTNBP1, PLD3, LUC7L3, ATP9B, GTF3A, SFMBT1, NCAPG2, CARD6, BAG1, CCL3L1, FLOT1, EXOSC7, CXCL16, DCXR, HSBP1, C2CD4B, MFSD6, CLEC4F, SFT2D1, DROSHA, CHPT1, PLEKHG3, ST3GAL4, ZNF696, STAB1, TOMM40L, ZYX, PEX7, UGDH, LEPROTL1, CUTA, ADSS2, GTF2H5, L3MBTL2, HEATR3, ANKMY1, MCFD2, GSTM1, SPNS1, DENND1B, TFCP2, MRPL14, DDX52, LTN1, PMM1, DCUN1D3, TMTC1, IRF1, DYNC2I1, BLVRA, FRMD6, FFAR4, EIF5A, FCRL3, ERMARD, HCAR3, VAMP4, N4BP2L2, SLC25A16, UQCR10, LDAH, SH3BP1, FZD1, ACSL5, PEX6, PGAP3, EML3, ANPEP, KLF6, TUFT1, ALDH9A1, UBR7, CALM1, TBCK, HBB, GPR161, VCAM1, CHRNB1, CDC42EP1, TFIP11, TNFRSF14, SIRAL2, ERRFI1, PTK2, SIVA1, GIN1, UFSP2, FDX1, CRNKL1, GGCX, HIBCH, NR2F6, C2orf80, MMP7, ZNF697, POLR2J, TM6SF1, TMEM52B, FHL3, C1orf216, PIK3C2B, MANBAL, TMCC2, SLFN5, ACOD1, ERI1, ITM2B, HSPA1A, ATP1B2, GGT1, TNFAIP6, SLC35A5, CENPQ, PIGN, SLC22A16, CLTB, ZNF529, SPARC, SLC25A3, ELAC1, CKS2, MED10, TTLL12, SPINK1, MCOLN3, AAMDC, SMUG1, ERAP2, SEC16A, ELMOD2, TMEM167B, CHD6, PSMD5, CFAP54, SIRPD, HNMT, GRAP, RPL22L1, RELT, HDAC4, MRPL39, NFKB1, BMAL1, TRIP4, LNPK, SPATS2L, COX17, FXYD5, MSR1, AKAP11, CHI3L1, GLDN, PSMB9, CCDC77, RAB23, CCNA1, BBS7, ZFAND1, MRPL10, PSMF1, CSRP1, PIGX, DIO1, PLBD1, ETNK1, B3GALNT2, CPNE3, NNT, SERPINB1, LACTB2, DCANP1, NAT10, WDR25, NEK3, AKR1B1, MOCS2, UHMK1, FGGY, PGAM5, TSPAN4, DARS1, FN3KRP, KDM1B, FBXO38, WDR20, CAT, HNRNPL, CHCHD2, NUCB1, ACP3, BRI3, EEF2KMT, DCBLD1, CAPRIN2, SCLY, NDST2, IDH1, LRMDA, NSF, ZNF177, LRRK1, ESM1, RNF130, SPSB2, TMEM80, SPSB1, POLA2, BBS4, PCCA, GNA12, RPS2, GLRX2, ANKRD35, PRDX5, CELA1, POLE4, TBC1D3, FUT4, CBY1, CLDN23, JAML, MMUT, CREB5, VPS9D1, ANP32A, RPS14, CERS2, AGFG1, BMP3, DHRS1, MRPL36, DCP2, NOP53, EEF1AKMT3, SRRD, NSA2, TDP1, ITPA, CD1E, ZFP1, XRCC6, SLCO3A1, GGH, CYB5R1, POLR1G, TPM2, NME8, GJB2, AQP3, CPQ, TAF1A, SMARCE1, AP4E1, CAPN1, GSDMD, CENPK, ETV3L, MOCOS, CDC16, RABGGTA, FOXRED2, JKAMP, NEDD9, GAA, NUS1, MTG1, CSDE1, WDR19, RPS24, CNN2, NDN, SP110, TULP4, CTDNEP1, CENPN, NSL1, EIF2S2, SMAGP, SLC25A29, CENPW, GLMP, IRF2BPL, TFAM, STIMATE, LMAN2, RPF2, USP12, NUP62, RHBDF2, CLDND1, SNX11, ITGB3BP, OR52K2, RRP15, RCN1, NAV1, ITM2C, KLF4, MRPL20, FAHD1
